Gene lists read by software from the paper's tables and supplementary files (Rummagene). Names were converted to human gene symbols, whatever the organism studied; row order is not kept.

Genes (144): CAV2, ALK, HES3, CXCL14, FLRT2, KRT75, SCRT2, ABCA12, KIF25, PVALB, PLA2G2F, SLC26A9, TAGLN, ICAM4, ATP1A2, CD1C, SHISAL2B, TNN, ITGB2, DISP3, ETS1, LY96, CAV1, CDH12, S100A6, TMEM61, TESMIN, SHISA2, SLC27A2, SPP1, ACOX2, PHLDA2, TFPI, KCNIP1, IFI16, RDH12, WNT8B, GDF3, ATP2B1, CXCL2, DACT2, OTOP1, IL11, CDC42BPG, THSD7B, AMER3, EMP3, ACSL6, LIPC, PRDM1, S100A16, MAL, A2M, ADGRL4, S100A3, PCSK2, CCKBR, TTLL2, EMILIN2, HOXB9, COL19A1, GPR37L1, CALB1, DLEC1, CPNE5, OR9I1, COL13A1, MMP1, CXCL3, TNFAIP3, HS3ST5, SPON1, BCL11A, COL17A1, CHRDL2, MRGPRD, SH3GL2, KRT14, DLGAP2, UBD, REG1A, LIX1, TLR4, PKD1L2, SLC16A6, ANXA2, EPB41L4B, COLEC12, SLC24A3, AGR3, GABBR2, SLC1A1, ABCB1, SMIM43, FPR2, NPW, PTGER4, CPT1A, ID3, LRTM1, HIVEP3, FRZB, MYH2, CFHR4, TMEM71, CPE, CRLF1, SCN7A, LEFTY2, LGR5, EBI3, PLXND1, CHST9, NPAS2, TSPAN2, CST7, GAP43, PAPLN, ME1, PTPRN, BTBD16, ALPK2, RAMP1, CASP8, TDRD5, SPOCD1, GDF15, CD69, TFPI2, OLFM3, ITGA3, ICAM1, SRPX2, ITGA4, KCNK12, CAPN6, ALKAL2, TNFRSF9, VGF, EGFL6, EMP1, KDR, CFAP100, BRINP2
Column: pone.0290209.s001.xlsx-ZIKA_24hpi-Gene

Genes (73): SPINK2, IFIT1, CH25H, IFI44, DHX58, TTLL2, OTOP1, LEFTY2, CSAG2, IFIT2, TAP1, MX1, TNFRSF9, SSTR4, SHISA2, ITGB2, TMEM71, IFITM1, WNT10A, USP18, RAD1, CXCL2, ICAM1, CXCL3, DDX60, TNFAIP3, GSC, AWAT2, STAT1, CACNA1S, RSAD2, FRMPD2, IFI6, CKM, IFNL1, ATP4A, DTX3L, CD69, CXCL11, BST2, HERC6, UBD, PKD1L2, IRF9, PLA2G2F, PARP9, IFIH1, STMN1, IGSF3, CCL5, CXCL1, IFI16, PIAS1, GCM1, CXCL10, IFNB1, OASL, IFIT3, TPRX1, KRT14, IFI44L, LRRC25, PSMB8, BCL11A, TRIM31, CCKBR, PARP12, TDRD5, DDX60L, ISG15, WNT8B, OAS1, LRP2
Column: pone.0290209.s001.xlsx-ZIKA_48hpi-Unnamed_0

Genes (287): ANGPTL4, TINAGL1, SP100, PARP14, PARP9, LMO2, NFE2L3, UBD, KCNE2, IFIT5, HHIPL2, RTP4, IFI44, HLF, CPO, MX1, CPEB1, KCNV1, ALB, TRIB3, SIX1, IL15, SCG5, ALDH8A1, CHAT, ADAMTS6, CCKBR, CCL5, HIP1R, IGFL3, UBQLNL, ASMT, SAMD9L, SERPINI2, PPP1R15A, HIF3A, HBG1, KLF4, C2CD4B, CRH, TAP1, IFITM1, IFIT2, TAS2R8, ICAM1, PLCL1, CD274, BNIP5, TNFRSF14, RNF123, PLCG2, TEX12, TBC1D3B, H2AJ, TMEM100, ASNS, PITX1, OAS2, TDRD7, OTOP1, CSAG2, KCNG3, PDCL2, RSPO2, CHAC1, PSMB8, TLX2, UVSSA, IQUB, DDX60, SLC37A2, ATP6V1B1, SPAG17, UBA7, NABP1, PRKCH, MOV10L1, FAM241A, ZNF441, VEGFA, CLEC4A, ARHGAP9, SLC16A6, CASP1, VEGFD, PTGER3, PDK4, HERPUD1, PDE4DIP, SAMD9, SLC22A4, CT45A1, PTGER4, PXDNL, PROK2, CACNA1S, RSAD2, SGK2, PEX5L, IDI2, TPRX1, PITX2, CSAG1, HOXA5, UCP3, FAP, TNFAIP3, SERINC4, OVGP1, ERAP2, NFKBIZ, ATP4A, ANGPT2, DUSP10, LY6E, IFI35, COLEC11, BEST1, RSPO3, FOSB, CXCL3, GBP5, TAGLN, INSL5, ACOT12, PAGE2B, DDIT4, CDH15, GLP2R, GAS7, DTX3L, AMDHD1, BCL6, WWTR1, ISG15, OAS1, EGR4, SLC13A3, DDX60L, NPTX1, SESN2, TMEM132C, NPY1R, PLA2G2F, COLQ, INHBE, GRIA2, NXPH4, PIAS1, RHBDL2, HOXA13, B2M, HERC5, PLSCR1, PARP12, ITGB2, ULBP2, SEBOX, MAGEB6, CXCL11, TNNC2, TNFSF10, SP110, CXCL2, STX1A, PXT1, MEF2C, XBP1, FGF17, LARP1B, ADAMTS8, PLA2G4C, TAP2, TRIM22, JDP2, SHISA2, DSPP, RDH12, RNASET2, IRF1, TSPYL5, STC2, USP18, ASB12, CCDC13, JUNB, CXCL10, RIGI, ULBP1, IL22RA1, FUT1, DIRAS2, TRIM21, ZC3HAV1, GBP1, DHX58, LOXL4, NLRC5, TRIM25, DPEP3, KCNN1, WNT10A, GPER1, ISL2, SULT2B1, TNFRSF9, ZFP36, CXCL14, BIRC3, WNT11, GSTA3, XAF1, BATF2, GPA33, CCL4, RELB, IFI44L, STAT1, LRP2, TMEM71, RYR2, TNF, IFNB1, BARHL2, IFIH1, PLAAT4, NOG, CH25H, EPHA5, SEMA3D, IFNL3, PLD6, IFIT3, UBL4B, DDIT3, IFIT1, IFI6, ALDH1L2, DHRS2, IFNL1, SPDYE1, PCK2, GRAMD1B, CDH6, GSC, TLR3, CD69, APOL6, GATA3, VSTM1, IRF9, NMI, PKD1L2, TFAP2C, ELN, MX2, IFI27, C1orf162, OASL, SLC3A2, APLN, RANBP3L, GJA1, NCOA7, GPATCH4, HERC6, IL21R, AVIL, IGFBP6, LCP1, CALHM3, KRT14, MOCS3, YBX1, IFI16, WNT8B, TRIM14, MC4R, CARS1, PARP10, IRF7, TEKT3, BST2, RTL9, FOS, TEX14, ARC
Column: pone.0290209.s001.xlsx-ZIKA_72hpi-Unnamed_0

Genes (119): PLA2G2F, ICAM1, USP18, DDX60, HOXB5, PBX3, IGFBP5, GRIA2, FLRT2, PITX1, VSNL1, SEZ6, DYNC1I1, CXCL2, OTOP1, HOXB2, TFAP2C, BST2, OASL, PSD2, SNCB, KRT14, PLPPR5, PRDM8, EBF1, MX1, IFIT2, FILIP1, NDRG1, DLGAP2, NXN, IFITM3, LRRC3B, TMEM71, MXRA5, LMO2, PKD1L2, EPHA5, ID3, ARHGAP9, IFIT3, HOXA2, TSPAN7, CH25H, KCNK12, DACT1, AURKB, GRM3, HEY2, LMX1A, CXCL10, IFI44L, LPL, CD200R1, GABRA5, MAL2, LMO3, IFI44, KIT, FAM181B, IL33, HES1, IFIH1, SYNPR, SORCS1, WNT3A, CHST15, NFIX, EMP3, DISP3, SLC47A1, CNTN2, TNFAIP3, CPNE6, ETS1, RSPO3, FAM107A, GABBR2, PPFIA4, CLSTN2, LEFTY2, DMRTA2, RIPPLY3, NEUROD2, IFITM2, TTC9B, PTH1R, SHTN1, COLGALT2, SATB2, UBD, IFITM1, SLA, RSPO2, SH3GL2, PRKCE, ADAMTS9, CPE, NDP, RBP1, ITGB2, KIAA0319, ATP1A2, CAMK2B, NEUROD6, CDH6, SYN2, TMEM108, IFNB1, FAP, LRATD2, GAL3ST3, IL1RAPL1, SLC1A1, DOCK9, BNC2, ISG15, GAS1, CSAG1
Column: pone.0290209.s001.xlsx-ZIKV_5-Unnamed_0

Genes (41): DDX60, ZFP36, DDIT4, DDIT3, UBD, CXCL3, TNFAIP3, DHX58, OVGP1, PLXND1, BST2, IFI44, HERC5, KRT14, HERPUD1, WNT8B, IFI44L, CEBPB, SLC3A2, PKD1L2, TAP1, CD69, ISG15, LEFTY2, STC2, TMEM71, IFIH1, MVP, CCKBR, IRF9, DNAH2, IFIT2, PLA2G2F, IFI6, TRIB3, CSPG5, C1orf162, IFIT3, IFIT1, IFNB1, IFI27
Column: pone.0290209.s001.xlsx-ZIKV_8-Unnamed_0

Genes (19): IFI6, CCKBR, CXCL3, IFIT3, PLA2G2F, CXCL2, IFI44, IFIT2, BCL11A, IFIH1, WNT8B, ICAM1, LEFTY2, SHISA2, TMEM71, BCL11B, TNFAIP3, PKD1L2, UBD
Column: pone.0290209.s001.xlsx-ZIKV_11-Unnamed_0

Genes (33): IFNB1, CCKBR, HIF3A, DHX58, IFIH1, PKD1L2, KCNV1, SIX5, FAM241A, TNC, WNT8B, MEF2C, PLA2G2F, FRZB, IFIT3, ICAM1, CNTNAP2, NEUROG2, CXCL2, TDRD7, TNFAIP3, HES5, LEFTY2, CRABP1, SHISA2, IFIT2, ID2, CXCL3, PIAS1, NELL1, IFI6, UBD, TMEM71
Column: pone.0290209.s001.xlsx-ZIKV_14-Unnamed_0

Paper: PMC10956780
